Paper: PMC4416191 (part 1 of 15)
Gene lists read by software from the paper's tables and supplementary files (Rummagene). Names were converted to human gene symbols, whatever the organism studied; row order is not kept.

Column: 1471-2164-16-S4-S1.nxml--Hub_genes
Caption: The optimal ceRNA pairs accounted for only 1.16% of all putative ceRNA pairs, containing **2**  Top 20 hub genes of the optimal ceRNA networkCDS2PARVASLC1A2NFIBSSR1GTF2H5SAR1BGSK3BHEG1ZNF148EIF5SMAD4TCF4QKILSAMPATXN1DCP2PSD3SLC38A1VAPB
Genes (20): ATXN1, CDS2, DCP2, EIF5, GSK3B, GTF2H5, HEG1, LSAMP, NFIB, PARVA, PSD3, QKI, SAR1B, SLC1A2, SLC38A1, SMAD4, SSR1, TCF4, VAPB, ZNF148

Column: 1471-2164-16-S4-S1-S4.xlsx-optimal_ceRNA_pairs-ceRNA1
Caption: that regulation strength is intensified in ceRNA pairs with a large size of miRP (Q**4**)  Additional file 4Table S1. List of optimal ceRNA pairs and summary of optimal ceRNAs  Click here for file
Genes (2340): AARS1, AASDHPPT, ABAT, ABCA1, ABCA3, ABCA8, ABCD3, ABCE1, ABCF1, ABCG2, ABHD10, ABHD11, ABHD3, ABHD4, ABI1, ABITRAM, ABL1, ABLIM1, ACAA1, ACAA2, ACACA, ACAD8, ACADM, ACAT1, ACAT2, ACBD3, ACKR3, ACLY, ACO1, ACP1, ACP2, ACSBG1, ACSL1, ACSL3, ACTMAP, ACTN1, ACTN4, ACTR1A, ACTR1B, ACTR2, ACTR6, ACVR1, ACYP2, ADA2, ADAM9, ADD1, ADD3, ADGRA3, ADGRB3, ADGRG1, ADGRL3, ADGRL4, ADH5, ADI1, ADIPOR2, ADM, ADNP, ADNP2, ADPGK, ADSS2, AEBP1, AFTPH, AGK, AGL, AGO1, AGPAT1, AGPAT5, AHCY, AHCYL1, AHR, AK1, AK2, AKAP11, AKAP12, AKT1, AKTIP, ALCAM, ALDH3A2, ALDH7A1, ALG6, ALG9, ALKBH1, AMD1, AMFR, AMOTL2, AMPD2, ANK2, ANKMY2, ANKRA2, ANKRD10, ANKRD11, ANKRD17, ANKRD27, ANKRD46, ANKRD49, ANKRD6, ANOS1, ANP32E, ANXA4, ANXA6, ANXA7, AOPEP, AP1G1, AP1S2, AP2A2, AP2B1, AP2M1, AP3D1, AP3M2, AP3S2, APBA2, APH1A, APLP2, APMAP, APOLD1, APP, APPBP2, APPL1, APPL2, APTX, AQP1, AQP4, ARCN1, AREL1, ARF1, ARF3, ARF6, ARFGAP3, ARFIP2, ARHGAP12, ARHGAP17, ARHGAP29, ARHGAP5, ARHGDIB, ARHGEF18, ARHGEF2, ARHGEF3, ARHGEF6, ARHGEF7, ARID1A, ARID5B, ARL1, ARL2, ARL4A, ARL4C, ARL5A, ARMC1, ARMCX3, ARNT2, ARPC1A, ARPC1B, ARPC3, ARPC4, ARPC5L, ASAH1, ASCC1, ASCC3, ASH2L, ASRGL1, ASTN1, ASXL2, ATF1, ATF3, ATF7IP, ATG12, ATG5, ATP10D, ATP1A2, ATP1B2, ATP2A2, ATP2B1, ATP2B4, ATP2C1, ATP5MJ, ATP6V0E1, ATP6V0E2, ATP6V1A, ATP6V1B2, ATP6V1D, ATP6V1E1, ATP6V1G2, ATP9A, ATRX, ATXN1, ATXN10, ATXN2, AUH, AUTS2, AZIN1, B3GAT1, B4GALT3, B4GALT5, BABAM2, BACE1, BAG1, BAG5, BAMBI, BASP1, BAZ1B, BAZ2B, BBS1, BBS10, BBS4, BCAN, BCAS2, BCHE, BCKDK, BCL10, BCL2L13, BCL6, BCL7B, BCLAF1, BDH2, BECN1, BET1, BEX4, BFAR, BID, BIN1, BIRC2, BLCAP, BLMH, BMAL1, BMERB1, BMI1, BMPR1A, BNIP3, BPGM, BPTF, BRD2, BRD3, BRD4, BSCL2, BSDC1, BSG, BTAF1, BTBD1, BTBD3, BTG3, BUB3, BUD23, BZW1, C11orf58, C11orf68, C1D, C1S, C1orf174, C1orf216, C2CD5, C2orf42, C3AR1, C5orf15, C5orf22, C6orf120, C6orf62, C8orf33, C9orf78, CA12, CA2, CAAP1, CAB39, CACYBP, CADM1, CALCOCO2, CALD1, CALM1, CALM3, CALR, CALU, CAMLG, CAMSAP2, CAND1, CANT1, CANX, CAP2, CAPRIN1, CAPRIN2, CAPZA1, CAPZA2, CAPZB, CARHSP1, CASC3, CASD1, CASK, CASP3, CAST, CAT, CAV1, CAVIN1, CBFB, CBR4, CBS, CBX1, CBX3, CBX5, CBX6, CBY1, CCDC28A, CCDC47, CCDC59, CCDC86, CCDC92, CCL2, CCN1, CCN2, CCNB1, CCNC, CCND2, CCND3, CCNG1, CCNL1, CCT6A, CD151, CD163, CD164, CD2BP2, CD302, CD44, CD46, CD47, CD53, CD58, CD59, CD83, CD93, CDC23, CDC25B, CDC34, CDC42, CDC42BPA, CDC50A, CDH10, CDH11, CDH2, CDIPT, CDK2AP2, CDKN1A, CDKN1B, CDKN2AIP, CDS2, CDV3, CDYL, CEBPG, CELSR2, CENPF, CENPU, CEP170, CEP350, CEP57, CEP68, CEPT1, CERK, CERT1, CES2, CHCHD3, CHCHD7, CHD1, CHD9, CHFR, CHL1, CHMP1B, CHMP2B, CHMP7, CHN1, CHORDC1, CHST10, CHST12, CHST2, CHSY1, CIAO1, CIAPIN1, CIRBP, CISD1, CKAP2, CKAP4, CKLF, CKS1B, CLASP1, CLASP2, CLCN3, CLDND1, CLEC2B, CLIC4, CLINT1, CLIP2, CLIP3, CLK2, CLK4, CLN5, CLP1, CLSTN1, CMTM6, CNDP2, CNIH1, CNOT2, CNOT7, CNOT8, CNP, CNTNAP1, COASY, COBL, COG2, COG5, COIL, COL1A2, COL3A1, COL4A1, COL4A2, COL4A5, COL5A2, COL6A3, COLEC12, COLGALT2, COMMD10, COMMD3, COMMD8, COMMD9, COMT, COPA, COPS2, COPS4, COPS6, COPS7A, COPS8, COPZ1, COQ10B, COQ2, COQ9, CORO1C, CORO2B, COTL1, COX11, COX7A2L, CP, CPD, CPNE1, CPNE3, CPSF4, CPSF6, CRBN, CREB3L2, CREBL2, CREG1, CRIM1, CRK, CRLF3, CRMP1, CRNKL1, CROT, CRTC3, CRY1, CRYZ, CRYZL1, CS, CSDE1, CSE1L, CSF1R, CSK, CSNK1A1, CSNK1D, CSNK1E, CSNK1G2, CSNK2A1, CSNK2A2, CSRP1, CSTF3, CSTPP1, CTBP2, CTCF, CTDSP1, CTDSP2, CTNNA1, CTNNA2, CTNNBIP1, CTNND1, CTNND2, CTR9, CTSA, CTSF, CTSK, CTSO, CTSS, CUL1, CUL2, CUL3, CUL4A, CUL5, CX3CR1, CXADR, CXCL10, CXCL14, CXCR4, CYB5A, CYB5B, CYB5R1, CYB5R4, CYBC1, CYBRD1, CYFIP1, CYFIP2, CYP51A1, CYREN, CYRIB, CZIB, DAAM1, DAAM2, DAB2, DAG1, DAP, DAP3, DARS1, DAZAP1, DAZAP2, DBF4, DBN1, DBNDD2, DCK, DCLK1, DCN, DCP1A, DCP2, DCPH1, DCTD, DCTN4, DCTN6, DCUN1D1, DDB1, DDHD2, DDIT4, DDOST, DDX17, DDX18, DDX19A, DDX21, DDX23, DDX3X, DDX42, DDX46, DDX47, DEGS1, DEK, DELE1, DENND2B, DENND4B, DENR, DEPP1, DERA, DERL1, DERL2, DEXI, DFFA, DHCR24, DHFR, DHRS3, DHX15, DHX40, DIABLO, DIMT1, DKC1, DKK3, DLAT, DLD, DLG5, DLST, DMTF1, DMXL1, DMXL2, DNAAF5, DNAJA2, DNAJA3, DNAJB1, DNAJB14, DNAJB6, DNAJB9, DNAJC15, DNM1L, DNPEP, DOCK4, DOK5, DPF2, DPM2, DPP3, DPP6, DPP8, DPY19L1, DPY19L4, DPYD, DPYSL3, DR1, DSE, DTNA, DTX4, DUSP1, DUSP14, DUSP22, DUSP6, DUT, DVL3, DYNC1LI1, DYNLT3, E2F3, E2F6, EBAG9, ECHDC1, ECHDC2, ECM2, EDNRB, EEIG1, EFCAB14, EFEMP1, EFHC1, EFHD1, EFHD2, EFNA1, EFNB2, EFS, EGFR, EGR1, EHBP1, EHD4, EI24, EID1, EIF1AX, EIF2AK1, EIF2AK3, EIF2S1, EIF2S2, EIF3A, EIF3B, EIF3J, EIF4B, EIF4E, EIF4EBP2, EIF4H, EIF5, EIF5B, EIPR1, ELAVL1, ELF1, ELMO1, ELMO2, ELOA, ELOB, ELOC, ELOVL1, EMC1, EMC8, EMP1, ENAH, ENC1, ENDOD1, ENO2, ENPP2, ENTPD6, ENTR1, ENY2, EP300, EPAS1, EPB41L2, EPCIP, EPHA4, EPM2AIP1, EPS15, EPS8, ERBIN, ERCC8, ERGIC2, ERLIN2, ERP29, ESF1, ETF1, ETFRF1, ETV5, EVI2A, EVI2B, EXOC1, EXT2, EXTL2, EZH2, F13A1, F2R, F3, F8, F8A1, FADD, FADS1, FADS2, FAM107A, FAM111A, FAM120A, FAM131A, FAM222B, FAM32A, FAM53C, FAM89B, FAM8A1, FARP1, FBXL12, FBXL5, FBXL7, FBXO21, FBXO28, FBXO3, FBXO34, FBXO9, FBXW11, FBXW2, FCGR2A, FCGRT, FCHSD2, FDFT1, FDX1, FEM1C, FEN1, FEZ2, FHL1, FILIP1L, FIP1L1, FJX1, FKBP1A, FLNC, FLOT1, FMR1, FN1, FN3KRP, FNBP1, FNBP1L, FNBP4, FNDC3A, FNDC3B, FNDC4, FOS, FOXG1, FOXO1, FRYL, FSCN1, FSTL1, FTO, FUBP3, FUCA1, FUS, FUT8, FXR1, FZD3, FZD7, G3BP1, G3BP2, GAB2, GABBR1, GADD45A, GAL3ST4, GALNS, GALNT1, GALNT7, GANAB, GAP43, GAPVD1, GARRE1, GATAD1, GATAD2A, GATD3, GATM, GBE1, GBP1, GBP2, GCA, GCC2, GCLC, GCLM, GCSH, GDI1, GDI2, GEM, GET1, GFAP, GFPT2, GGA1, GGNBP2, GGPS1, GHITM, GID8, GIMAP4, GINS1, GIPC1, GLB1, GLDC, GLG1, GLIPR1, GLRX, GLRX5, GLUD1, GMFB, GMNN, GNA12, GNAI2, GNAI3, GNB1, GNG12, GNG4, GNPDA1, GNS, GOLGA4, GOLGA5, GOLGA8A, GOLGB1, GOLM1, GOLPH3, GOLPH3L, GOLT1B, GORASP1, GORASP2, GOSR1, GOT1, GOT2, GPATCH8, GPBP1L1, GPD1L, GPI, GPKOW, GPNMB, GPR137B, GPR19, GPR37, GPRASP1, GPRC5B, GPSM2, GPX3, GPX7, GRAMD2B, GRB10, GRB2, GRIA2, GRPEL1, GRSF1, GSDME, GSK3B, GSPT1, GSPT2, GSTA4, GSTM3, GTF2A2, GTF2B, GTF2E1, GTF2E2, GTF2H1, GTF2H5, GTF2I, GTF3C1, GTF3C2, GYG1, GYS1, H1-0, H2AZ2, H2BC21, HABP4, HACD2, HACD3, HADH, HADHA, HARS1, HARS2, HCCS, HCLS1, HDAC1, HDAC2, HDAC3, HDAC9, HDDC2, HDGF, HDGFL3, HDHD5, HDLBP, HEATR1, HEBP1, HECA, HECTD3, HEG1, HELZ, HERC2, HERPUD1, HES1, HGSNAT, HK1, HLA-DPB1, HLA-DQB1, HLTF, HMBOX1, HMGB2, HMGB3, HMGCL, HMGCR, HMGN4, HMOX1, HNRNPA0, HNRNPC, HNRNPDL, HOMER1, HPRT1, HPS5, HRH1, HS1BP3, HS2ST1, HSD17B11, HSDL2, HSPA2, HSPA9, HSPB8, HSPBAP1, HSPH1, HTATSF1, HYOU1, IBTK, ICE1, ICE2, ICMT, ID1, ID2, ID4, IDH1, IDH3A, IER2, IER3, IER5, IFI44L, IFIT5, IFNGR2, IFRD1, IFT57, IFT81, IFT88, IGF2BP2, IGF2R, IGFBP3, IGFBP4, IGFBP5, IGSF3, IL10RB, IL13RA1, ILF3, IMP3, IMPA1, ING3, INHBB, INPP5A, INPP5F, INSIG1, INSIG2, INSM1, IPO9, IQGAP1, IRAK1, IRF9, IRS2, ISCA1, ISCU, ISOC1, ITFG1, ITGA5, ITGA6, ITGB1BP1, ITM2A, ITM2C, ITPKB, ITPRID2, IVNS1ABP, JADE1, JAG1, JAK1, JAM3, JMJD1C, JOSD1, JPT1, JTB, JUN, JUNB, JUND, KANSL2, KBTBD11, KBTBD2, KCMF1, KCNJ16, KCNJ2, KCNMB4, KCTD12, KCTD3, KCTD5, KDELR1, KDELR2, KEAP1, KHDC4, KHDRBS3, KHSRP, KIAA0232, KIDINS220, KIF13B, KIF1A, KIF1B, KIF2A, KIF3B, KIF5B, KIF5C, KIFBP, KLC1, KLF10, KLF2, KLF6, KLHDC3, KLHL2, KLHL21, KLHL23, KLHL9, KMT5B, KPNA1, KPNA2, KPNA3, KPNB1, KRAS, KRCC1, KRR1, KRT10, KYAT3, LAGE3, LAMC1, LAMP1, LAMP2, LANCL1, LANCL2, LAPTM5, LARP1, LARS1, LASP1, LBR, LDOC1, LEMD3, LEPROT, LEPROTL1, LETMD1, LHFPL2, LHFPL6, LIMA1, LIMCH1, LIMS1, LITAF, LMAN2L, LMO2, LMO3, LMO4, LPL, LPXN, LRIG1, LRP1, LRP4, LRPAP1, LRPPRC, LRRC17, LRRC40, LRRC41, LRRC47, LRRC59, LRRC8D, LRRFIP1, LRRN3, LRRTM2, LSAMP, LSG1, LSM1, LSM12, LSM14A, LSM5, LTBP1, LUC7L, LUC7L2, LYN, LYPLA1, LYRM1, LYRM2, LYRM4, LYZ, LZTFL1, M6PR, MACF1, MACIR, MACROH2A1, MAD2L1, MAEA, MAFB, MAFF, MAGEF1, MAGI2, MAML1, MAN1C1, MAN2A1, MAN2B2, MANSC1, MAP1LC3B, MAP2, MAP2K1, MAP3K15, MAP3K4, MAP4, MAP4K3, MAP4K4, MAP7D1, MAPK1, MAPK10, MAPK6, MAPRE1, MAPT, MARCHF2, MARCHF3, MARCHF6, MARCHF7, MARCKS, MARF1, MARK3, MARK4, MAT2A, MAT2B, MATN2, MBD1, MBD3, MBD4, MBNL1, MBP, MCAM, MCFD2, MCL1, MCM3, MCM6, MCTS1, MCUR1, ME2, MEA1, MED1, MED13, MED17, MED21, MED23, MED27, MED28, MED4, MEGF9, MEIS1, MEIS2, MEMO1, MEN1, MEPCE, METAP1, METAP2, MEX3C, MFHAS1, MFN2, MFSD1, MFSD12, MGAT1, MGLL, MGP, MGRN1, MID1, MID1IP1, MIEF1, MINPP1, MIS12, MKNK1, MKNK2, MKRN1, MKRN2, MLC1, MMD, MMP2, MMUT, MNT, MOAP1, MOB4, MOCS2, MORC3, MOSPD1, MOXD1, MPC1, MPC2, MPDU1, MPDZ, MPHOSPH6, MPP1, MRC2, MREG, MRFAP1L1, MRM2, MRPL11, MRPL15, MRPL17, MRPL19, MRPL22, MRPL24, MRPL28, MRPL34, MRPL35, MRPL42, MRPL49, MRPL57, MRPL9, MRPS10, MRPS11, MRPS14, MRPS16, MRPS18A, MRPS18B, MRPS2, MRPS27, MRPS35, MRPS7, MRTFB, MRTO4, MS4A4A, MS4A6A, MSMO1, MSN, MSRA, MSRB1, MSRB2, MSX1, MTCH2, MTCP1, MTDH, MTERF1, MTHFD2, MTMR1, MTMR2, MTMR4, MTMR6, MTMR9, MTREX, MTUS1, MX1, MXI1, MXRA5, MXRA8, MYC, MYCBP2, MYD88, MYDGF, MYH10, MYLK, MYO10, MYO1B, MYO6, NAP1L1, NAP1L3, NAP1L4, NAPA, NASP, NAT10, NAV2, NBN, NBR1, NCALD, NCAN, NCBP2, NCK2, NCOA1, NCOA6, NCOR1, NDE1, NDEL1, NDN, NDP, NDRG1, NDRG2, NDRG3, NDRG4, NDUFA10, NDUFA5, NDUFA9, NDUFC2, NECAP1, NECAP2, NEDD8, NEDD9, NEK4, NELL2, NETO2, NFASC, NFE2L1, NFIB, NFIC, NFIL3, NGDN, NGLY1, NIBAN1, NID1, NINJ1, NIPSNAP1, NIPSNAP2, NISCH, NIT2, NKAPD1, NKRF, NKTR, NKX2-2, NLGN1, NLGN4X, NME4, NOL8, NONO, NOTCH1, NOTCH2, NOVA1, NPC1, NPEPPS, NPLOC4, NPTN, NPTX2, NR2E1, NR2F2, NR3C1, NRAS, NRCAM, NREP, NRIP1, NRN1, NSF, NSFL1C, NSMAF, NSUN5, NT5C2, NT5E, NTRK2, NUAK1, NUCB1, NUDT11, NUDT3, NUDT4, NUP133, NUP153, NUP43, NUP54, NUSAP1, NXN, NXT2, OAZ2, ODR4, OGA, OGDH, OGFOD1, OLFML3, OMG, OPA1, OPTN, ORMDL2, OS9, OSBP, OSBPL11, OSBPL1A, OSBPL8, OSBPL9, OSER1, OSTM1, OTUB1, OXCT1, OXR1, OXSR1, P4HA1, P4HB, PA2G4, PABPN1, PACSIN2, PADI2, PAF1, PAFAH1B1, PAICS, PAIP1, PAK2, PALLD, PANK2, PAPOLA, PAQR3, PAQR4, PARN, PARP1, PARVA, PAX6, PBK, PBRM1, PBX3, PCDH17, PCDH9, PCLAF, PCM1, PCMT1, PCNP, PCYOX1, PCYOX1L, PDCD10, PDCD6, PDCD6IP, PDE4B, PDE6D, PDE8A, PDE8B, PDGFA, PDGFC, PDGFRA, PDHA1, PDHB, PDHX, PDIA6, PDPN, PDXDC1, PDXK, PDZD2, PEF1, PEG10, PELI1, PELO, PEMT, PEPD, PER1, PEX11B, PEX12, PEX19, PEX3, PFDN1, PFKFB3, PFKM, PFKP, PGD, PGK1, PGRMC1, PGRMC2, PHB1, PHC1, PHC2, PHF1, PHF11, PHF2, PHF20, PHF21A, PHIP, PHKB, PHLDA1, PID1, PIGK, PIK3R1, PIMREG, PIN4, PINK1, PIP5K1C, PIPOX, PITPNA, PITPNB, PITPNC1, PJA1, PJA2, PKD2, PKIA, PKN2, PLAT, PLEKHA5, PLEKHB1, PLEKHB2, PLEKHF2, PLLP, PLOD1, PLOD2, PLP1, PLPBP, PLPP1, PLPP3, PLPPR4, PLS3, PLSCR3, PLSCR4, PMF1, PMM1, PMPCB, PNMA1, PNMA2, PNN, PNO1, PNPO, PNRC1, PNRC2, PODXL, POGK, POGZ, POLA1, POLD3, POLDIP2, POLE3, POLI, POLR2E, POLR2F, POLR2H, POLR2J, POLR2K, POLR3B, POLR3K, POMGNT1, POP4, POP5, POSTN, POT1, POU3F2, PPA2, PPCS, PPIC, PPID, PPIF, PPM1D, PPM1G, PPME1, PPP1CA, PPP1CB, PPP1R10, PPP1R11, PPP1R12A, PPP1R3C, PPP2CA, PPP2CB, PPP2R2A, PPP2R5C, PPP2R5E, PPP3CA, PPP3CB, PPP4R1, PPP6C, PRAF2, PRC1, PRDX3, PREB, PRELID3B, PREPL, PRKACB, PRKAG1, PRKAR1A, PRKAR2B, PRKD1, PRKDC, PRKRA, PRKRIP1, PRNP, PROM1, PROS1, PRPF4, PRPF40A, PRPS1, PRPS2, PRPSAP1, PRPSAP2, PRR13, PRRC1, PRSS23, PRUNE2, PSAT1, PSD3, PSEN1, PSIP1, PSMA5, PSMD10, PSMD13, PSMD3, PSMD5, PSMD7, PSMD8, PSMD9, PSME3, PSMF1, PSRC1, PTBP1, PTCD3, PTDSS1, PTK2, PTP4A1, PTPA, PTPN11, PTPN13, PTPN4, PTPRE, PTPRF, PTPRK, PTPRM, PTX3, PUM1, PUM2, PUS7, PXDC1, PXDN, PXMP2, PYGB, PYROXD1, QDPR, QKI, R3HDM2, R3HDM4, RAB11A, RAB14, RAB1A, RAB1B, RAB20, RAB21, RAB22A, RAB2A, RAB3GAP1, RAB3GAP2, RAB40B, RAB4A, RAB5A, RAB5B, RAB5C, RAB7A, RAB8A, RAB9A, RABGAP1, RABGEF1, RACGAP1, RAD1, RAD21, RAD23B, RAF1, RAI14, RALA, RALB, RALBP1, RALGDS, RALY, RAMP1, RANBP2, RANBP6, RANBP9, RAP1A, RAP1GDS1, RAP2A, RAP2B, RAP2C, RASA1, RASSF2, RB1CC1, RBBP4, RBBP6, RBL2, RBM12, RBM15B, RBM22, RBM23, RBM25, RBM26, RBM3, RBM34, RBM5, RBM7, RBM8A, RBMS1, RBX1, RCAN1, RCAN2, RCBTB1, RCBTB2, RCHY1, RCN1, RCN2, RDH11, RDX, REEP1, REEP5, REPIN1, RER1, RETREG2, RETREG3, RETSAT, REV1, REV3L, RFC2, RFK, RFTN1, RFX5, RGL1, RGL2, RGPD5, RGS1, RGS19, RGS2, RGS5, RHEB, RHOBTB3, RHOC, RHOG, RHOQ, RHOT1, RIC8A, RIDA, RIN2, RIOK3, RIOX2, RIT1, RLF, RLIG1, RMDN1, RMI1, RNASEH1, RND3, RNF10, RNF103, RNF11, RNF111, RNF13, RNF138, RNF139, RNF14, RNF24, RNF34, RNF38, RNF4, RNF40, RNF44, RNF7, RNH1, RNPS1, RO60, ROBO1, ROCK1, RPA1, RPA2, RPL28, RPN1, RPP30, RPS27L, RPS6KA2, RPS6KC1, RRAGA, RRAGD, RRM2, RRS1, RSAD1, RSBN1, RSL1D1, RSRC1, RSRC2, RSRP1, RSU1, RTCA, RTCB, RTF2, RTN1, RUBCN, RUFY1, RUFY3, RUSC1, RWDD2B, RYBP, S100PBP, SACM1L, SACS, SAE1, SALL1, SALL2, SAP18, SAP30BP, SAR1A, SAR1B, SART1, SART3, SASH1, SATB1, SATB2, SCAMP1, SCARB2, SCCPDH, SCD, SCG3, SCG5, SCIN, SCN3A, SCNM1, SCRN1, SDC2, SDC3, SDC4, SDF2, SDHAF3, SDHC, SDHD, SEC14L1, SEC16A, SEC22B, SEC23A, SEC23B, SEC24A, SEC24B, SEC24C, SEC61A1, SEC63, SEH1L, SELENOT, SEMA5A, SEPHS1, SEPHS2, SEPTIN10, SEPTIN11, SEPTIN8, SEPTIN9, SERBP1, SERINC3, SERP1, SERPINA1, SERPINE1, SERPINH1, SERTAD2, SESN1, SETD1B, SETD3, SETD5, SETX, SF1, SF3A1, SF3A3, SFPQ, SFXN1, SGCB, SGSM2, SGTA, SH2B3, SH3BGR, SH3BGRL, SH3BP4, SH3BP5, SH3GL1, SH3GLB1, SH3YL1, SHC1, SHMT2, SHOC2, SHQ1, SHROOM2, SHTN1, SIAH1, SIDT2, SINHCAF, SLA, SLBP, SLC11A2, SLC12A7, SLC16A1, SLC1A2, SLC1A4, SLC20A1, SLC24A3, SLC25A12, SLC25A13, SLC25A32, SLC25A36, SLC25A38, SLC25A4, SLC25A44, SLC25A46, SLC26A2, SLC2A1, SLC2A10, SLC30A9, SLC31A1, SLC31A2, SLC35A5, SLC35D2, SLC35E3, SLC38A1, SLC39A1, SLC39A14, SLC39A6, SLC41A3, SLC4A4, SLC6A1, SLC7A5, SLC9A6, SLTM, SMAD1, SMAD2, SMAD4, SMARCA4, SMARCA5, SMARCC2, SMARCE1, SMC4, SMC5, SMC6, SMIM7, SMNDC1, SMPD4, SMS, SMURF2, SMYD2, SNAP25, SNAP29, SNN, SNRK, SNRPB2, SNRPD1, SNRPD3, SNRPE, SNU13, SNW1, SNX10, SNX11, SNX19, SNX2, SNX27, SNX4, SNX5, SNX6, SNX7, SOBP, SOCS2, SOD2, SON, SORD, SORL1, SOX11, SOX2, SOX4, SOX9, SP3, SPAG9, SPART, SPECC1L, SPEN, SPG11, SPG21, SPG7, SPIN1, SPOCK1, SPOP, SPRY1, SPRY2, SPRY4, SPTLC1, SPTSSA, SQSTM1, SRP19, SRP72, SRPK2, SRPRA, SRPRB, SRPX, SRR, SS18L1, SS18L2, SSBP2, SSPN, SSR1, SSR3, SSRP1, ST13, STAG1, STAG2, STAM, STAMBP, STAT1, STAT3, STAU1, STEAP3, STK17A, STK24, STK25, STK38L, STK39, STMN1, STOM, STON1, STX12, STX18, STXBP1, SUCLG2, SUCO, SUMO1, SUMO3, SUMO4, SUPT16H, SUPT4H1, SUPT7L, SUSD6, SUZ12, SV2A, SWAP70, SYF2, SYNCRIP, SYNE2, SYNGR2, SYNJ2BP, SYPL1, SYT11, TAF11, TAF2, TAF7, TAGLN2, TANK, TAOK3, TAPBP, TARDBP, TASOR, TASOR2, TATDN2, TAX1BP1, TBC1D15, TBC1D9B, TBK1, TBL2, TCAF1, TCERG1, TCF4, TCFL5, TCIM, TCTA, TCTN3, TDG, TENM4, TENT5A, TERF1, TERF2, TEX2, TEX261, TFB2M, TFE3, TFG, TFRC, TGFB1I1, TGFBI, TGIF1, TGOLN2, THAP11, THAP12, THBS2, THOC2, THTPA, THUMPD1, THY1, TIA1, TIGAR, TIMCC, TIMM13, TIMM17A, TIMM23, TIMP2, TIMP3, TIPARP, TIPRL, TJP1, TJP2, TLCD3A, TM4SF1, TM9SF3, TMBIM1, TMBIM4, TMCO1, TMED2, TMED3, TMED5, TMED7, TMED9, TMEM100, TMEM106B, TMEM109, TMEM123, TMEM127, TMEM131, TMEM135, TMEM14A, TMEM165, TMEM168, TMEM176A, TMEM184B, TMEM230, TMEM248, TMEM255A, TMEM33, TMEM41B, TMEM43, TMEM47, TMEM50A, TMEM50B, TMEM70, TMEM87A, TMEM97, TMEM9B, TMOD1, TMT1A, TNFAIP6, TNFRSF21, TNIK, TNIP1, TNIP2, TNKS2, TNPO1, TNPO3, TNS3, TOB1, TOB2, TOMM20, TOMM70, TOP1, TOP2A, TOPBP1, TOPORS, TOR1A, TOR1AIP1, TOR1B, TP53BP2, TPCN1, TPD52, TPD52L2, TPGS2, TPM4, TPP1, TPP2, TPR, TPST1, TPST2, TPX2, TRAK2, TRAM1, TRIAP1, TRIB1, TRIB2, TRIM13, TRIM2, TRIM22, TRIM27, TRIM33, TRIM37, TRIM44, TRIM8, TRIM9, TRIOBP, TRPS1, TSC1, TSC22D3, TSEN34, TSFM, TSLIG3A, TSN, TSNAX, TSPAN12, TSPAN13, TSPAN14, TSPAN31, TSPAN6, TSPYL1, TSPYL4, TSR2, TTC13, TTC19, TTC3, TTC4, TUBB6, TUFM, TULP3, TUT7, TWF1, TXLNA, TXN2, TXNDC15, TXNDC5, TXNIP, TXNL4A, TXNRD1, UBAC1, UBAP1, UBAP2, UBE2A, UBE2B, UBE2D2, UBE2D3, UBE2G1, UBE2H, UBE2L3, UBE2L6, UBE2N, UBE2Q1, UBE2V2, UBE2W, UBE2Z, UBE3A, UBE3C, UBE4A, UBL3, UBN1, UBP1, UBR5, UFD1, UFL1, UFM1, UGDH, UNC119B, UNC13B, UNG, UPF3A, UQCC1, UQCRB, URI1, URM1, USF2, USO1, USP10, USP13, USP14, USP16, USP22, USP25, USP3, USP33, USP34, USP4, USP47, USP7, USP8, USP9X, UTP11, UTP14C, UXS1, VAMP3, VAPA, VAPB, VAT1, VCAM1, VCAN, VCP, VDAC1, VEGFA, VEZF1, VGLL4, VPS13C, VPS26A, VPS37B, VPS37C, VPS45, VPS4A, VPS4B, VPS8, WAC, WARS1, WASF1, WASF3, WASHC4, WASHC5, WBP1L, WBP2, WDR1, WDR19, WDR26, WDR3, WDR41, WDR45B, WDR47, WDR7, WDR73, WDR82, WEE1, WFS1, WIPF2, WIPI1, WIPI2, WNK1, WNT5A, WSB1, WSB2, WSCD1, WTAP, WWC3, XKR8, XPC, XPO1, XPO6, XRCC5, YARS1, YBX3, YEATS2, YES1, YIPF5, YIPF6, YKT6, YLPM1, YME1L1, YPEL5, YRDC, YTHDC1, YTHDF1, YTHDF2, YTHDF3, YWHAE, YWHAH, YY1, ZBTB11, ZBTB20, ZBTB35, ZBTB38, ZBTB5, ZC3H11A, ZC3H14, ZC3H7A, ZC3HAV1, ZCCHC10, ZCCHC8, ZDHHC14, ZDHHC7, ZEB1, ZFAND3, ZFAND5, ZFP36, ZFP36L1, ZFR, ZFYVE16, ZFYVE21, ZHX2, ZIC1, ZKSCAN1, ZMAT3, ZMIZ1, ZMPSTE24, ZMYM3, ZMYM4, ZMYND11, ZMYND8, ZNF106, ZNF12, ZNF140, ZNF146, ZNF148, ZNF189, ZNF195, ZNF207, ZNF22, ZNF274, ZNF292, ZNF302, ZNF331, ZNF395, ZNF43, ZNF532, ZNF544, ZNF562, ZNF587, ZNF606, ZNF611
